Source: Rummagene, which extracts columns of genes from supplementary tables. Genes are given as human symbols even where the study used another organism, and not in the table's order.

Genes (31): KCNJ11, FTO, HMGA2, CDC123, HNF1B, TCF7L2, CDKAL1, WFS1, IGF2BP2, SLC30A8, THADA, GCKR, KLF14, DUSP9, NOTCH2, ADAMTS9, PROX1, ADCY5, PRC1, JAZF1, PPARG, KCNQ1, ARAP1, BCL11A, ZFAND6, IRS1, MTNR1B, HNF1A, TSPAN8, GCK, ZBED3
Column: v1.xml-Table_1-Gene_region

Genes (11): IGF1, SLC2A2, MADD, FADS1, CRY2, C2CD4B, ADRA2A, GLIS3, G6PC2, GIPR, VPS13C
Column: v1.xml-Table_2-Gene_region

Paper: PMC7043136
